Paper: PMC13575156 (part 4 of 18)
Source: Rummagene, which extracts columns of genes from supplementary tables. Genes are given as human symbols even where the study used another organism, and not in the table's order.

Column: 42003_2026_10802_MOESM4_ESM.xlsx-ts_e37CPMZ_results-Unnamed_1
Genes (1218): CDH6, KLF6, CCNT1, LRP6, MSANTD4, CCDC112, NCKAP1, CCSAP, ZNF426, PRMT9, ZNF24, DCUN1D4, TRAFD1, PEX13, VWA8, ABI2, PDP2, OTUD4, STX7, TENM2, CSRNP2, TPP2, KLHL8, SIAH1, WDR47, NF1, IDNK, ARL5B, ARL6IP5, ARID4A, TRAPPC8, ZW10, BMAL2, MFAP3, SPATS2, KLHL7, MAPRE2, SLC5A3, GPATCH2, GNL3L, TRIP12, XBP1, ACSL4, KLF9, ADK, ZNF382, WDR75, RRP1B, FOXJ3, CCT2, STRBP, AKAP11, TOX4, JAKMIP3, ORC4, TAF3, ANOS1, FSD1L, AHCTF1, FAM168B, SLC39A6, NUP107, PRP4K, PHLPP1, FNBP1L, KCTD10, VPS13A, TNRC6C, RNF145, PPFIA2, RPRD1A, TXNL4B, SCRN3, LRIF1, NIPBL, GFPT1, TBC1D19, FER, DNAJC3, GDPD1, AP4S1, TPBG, ABCE1, TRA2A, ATG3, WDR11, NARS2, ZBED4, TMEM200A, USP12, DCUN1D1, DCUN1D5, JAGN1, STRN3, PELI1, ARMC1, LNPK, PRDM2, ABRAXAS2, SERINC1, MAP3K4, HOOK1, PRKAA2, FBXO28, PDCD10, CDC27, CEP350, GCA, ROCK2, ZNF416, ZFP69B, NEB, TSC22D1, VMA21, DSTYK, RNF2, MTRF1, MSTN, SRPK2, YTHDC2, HDAC9, TNRC6B, LRRTM2, TMEM168, IFNAR1, LRRTM3, GABRB2, ARMH3, ZNF133, SCFD1, ZC3H13, VLDLR, NLGN1, AGTPBP1, BRMS1L, SP3, RNF216, CLCN6, FSIP1, ZNF189, FNIP1, ZNF287, SEMA7A, AMN1, RNF152, APPL1, PGAP1, TTC14, SPOP, TNPO3, RNF111, STXBP5L, KLHL20, NAMPT, SPATA7, XPOT, TMED2, ZRANB2, ZBTB37, POLR2B, RASGEF1B, THAP6, HACD3, AFF4, FZD3, ZDHHC6, AASDHPPT, FAR1, CLASP2, BLTP1, MTOR, SOX5, HELLS, ASH1L, ALS2, NR1D2, GABPA, UPRT, HBS1L, ANKRD44, OSER1, HERC1, PPM1E, GPR21, FAM135A, NAV3, DYNC1LI1, RC3H1, IPO11, BFAR, MAN1A2, PYGO1, ZFP30, ANO8, PPM1A, PRICKLE1, GNAI3, CSTF3, NIN, RO60, ENOX2, RNF20, MMP16, RALYL, YIPF5, PRRC1, RAB23, PIKFYVE, XRN1, CIPC, GPR155, PRKCE, ZDHHC13, TMEM150C, ZNF211, AMIGO1, TPR, RORB, SLU7, QTRT2, JAKMIP2, TADA2A, TP53BP1, IREB2, KIF21A, QTMAN, LTN1, SLC23A2, ABCD3, SLC12A2, RNF146, CD47, BDP1, SLC8A1, VPS13B, RNF138, GZF1, MEF2C, KIDINS220, WDR5B, BET1, WWP1, ROBO2, USP14, PHC3, GTF2E1, TBC1D31, NUFIP2, NRIP1, CHCHD3, PROKR2, GNPTAB, ABCA5, PUM2, SF3B1, KPNA3, FAM234B, REV1, ADAMTS3, RIC8B, BEND6, ATP8A1, LRRC8C, HYCC2, PPIL3, ZNF518B, CPLANE1, RTN3, ASB3, DENND5B, RAB3IP, COPB1, KLHL1, LNPEP, ABHD17B, AKT3, KLHL32, ZBTB21, EHBP1, TMEM41B, TMOD3, PDIK1L, TAF7, AKAP7, SLC1A1, PRKD3, RBM12B, TAB3, CKAP5, GDAP2, FAH, BACH2, L1TD1, SP4, SEL1L, TERF1, ZBTB33, TMEM131, ZFC3H1, CXADR, DYRK2, GOLT1B, RELCH, UNC50, UAP1, LSM11, ABHD13, TCP11L2, ZNF175, PPP2R2D, MFSD6, ALG10, B3GALT1, PCDH19, FBXO21, TGFBR1, AGGF1, SRSF10, HERC4, RERG, HEATR5B, NTM, USP37, CERT1, COPB2, YTHDC1, MTMR6, ETNK1, LPIN1, CSE1L, GTF3C3, CDK19, CERS6, SECISBP2L, SSX2IP, YTHDF3, SAMD8, UBE3A, ZKSCAN2, ZNF235, NAV2, RAI14, RXYLT1, SEMA3A, DGKE, ARMH4, ZNF483, CCDC47, CD200, KRIT1, EXD2, KLHL2, EPHB1, KATNA1, CTDSPL2, YOD1, XPR1, ATG4A, GRM3, MIB1, TDG, XKR7, PTRH2, FYTTD1, NOP58, PSMD1, PRMT7, CRNKL1, PIK3C3, CRBN, JKAMP, SMYD3, HELB, GPR63, API5, EXOC2, ZNF770, LRRC49, ZNF81, SRBD1, ZKSCAN5, ATP9A, DENND10, SLITRK1, ATP2A2, UBXN2B, CCDC93, NEK1, PSEN1, ATL2, LIFR, ZRANB1, MIER1, PLCL1, SSH1, MIOS, GPR19, RNF38, STOM, GRIN2B, RAB3C, PEX3, SCN2A, CFAP97, ACTR3, PCM1, NUDT4, PCLO, DDX6, NUP205, TMEM178B, SNX14, CAB39, CNTN6, CACNB4, ZYG11B, PHKB, ZFR, POC5, PSMD6, FAXC, RBFOX1, ADAM19, WDR12, TGDS, EFCAB5, LRRTM4, SNX16, UGCG, REEP1, ELOVL4, KLHL23, CSMD3, KDM1B, ANGEL2, TRIM33, CEP170, SAMTOR, ZNF705B, MYCBP2, DLG2, ZNF713, ASB8, ZC2HC1B, PLPPR1, ZNF317, SUCO, HLTF, ABCC4, AKAP6, SH3GL2, PRPF40A, AP3M1, BNIP3, UTP20, CASP8AP2, GPM6A, INSR, LMBRD2, LARP4B, RDX, KDM7A, MEGF9, IFT80, GSK3B, SKIL, RNF185, KPNA5, CLSTN2, ETV1, ZNF420, CCT6A, PJA2, SEPTIN6, TTLL7, PRKACB, PCNX1, CHAMP1, NUDT12, ZNF280D, FBXO30, LRRN3, TAOK1, ATE1, THAP5, GPC6, CCDC158, SESTD1, GPM6B, POU3F1, TMEM67, CEP295, NME7, DOK5, CBX5, MAN2A1, CYP51A1, RECQL, GGA3, BMPR1B, LRRC69, EDEM3, UBE2K, PLXNA4, RAB11FIP2, VPS13C, BAAT, TAOK3, SCYL2, ITFG1, MLH3, RIMKLB, AGO1, PTPRA, GPR180, DMTF1, MTREX, GCLC, SORBS1, WARS2, KCNH7, USP31, TSPAN13, PDE1A, EXOC6B, EIF4E3, HSPA13, AFG1L, KCNH5, UGP2, SMCHD1, SLC4A10, AKAP9, MYNN, USP30, HCFC2, AFTPH, ZNF135, SUCLA2, ZMYND11, MED13, CTR9, RANBP3L, SUPT20H, FRY, LARS1, CEP70, RAB33B, PPP1R9A, PTPRD, VPS50, ODF2L, CCT4, PSMD12, SIRT1, WASHC4, SPX, MED14, CLPX, MTX3, GLRA2, ZIM2, NPAT, MED13L, MEX3C, RSF1, NCBP1, ZBTB41, SBF2, SMC1A, LRATD2, MGAT2, EIF5, NAA30, BRWD1, LMO7, CWC22, STAU2, TARDBP, ABL2, CDC73, UTP6, APBB2, PGRMC2, HS3ST4, BCLAF3, MAP2K6, ZNF641, CSTF1, C21orf91, SLC25A14, KMT5B, PRPF18, CADM2, ETF1, ACTR2, SOAT1, TMED10, ESM1, BTBD8, OPA1, HS6ST2, CEP290, LRRC72, IARS1, KCNMA1, BACH1, LMBRD1, TASOR2, ANKRD17, HARBI1, CNOT2, CNOT7, ATP11C, RALGAPB, ANKS1B, FAM3C, ATIC, ZC2HC1A, SH3BGRL2, ZFP37, OPCML, UBR5, ADD1, TUT4, WDPCP, DPY19L4, CBLB, IPO5, CSTF2, CCDC14, CCDC66, SEC23IP, DCC, SLC25A51, ATP2B1, STXBP3, ADSS2, IDH1, HIVEP2, ATXN1, DLD, ATF7IP, ZRANB3, BLTP3B, GATA4, MKLN1, ANKIB1, MITD1, BTAF1, NEXMIF, STAG1, FBXL4, PRPF39, METTL2B, RPGRIP1L, ELMOD1, SEC63, PTPRZ1, N4BP2L2, ZFP14, GPR137C, TRMT9B, RND3, STPG4, EPC1, UBE3D, ZNF207, WDR17, NAA15, TBC1D30, BBS12, SPICE1, CCDC186, PDP1, ARAP2, CEBPZ, UBA2, ADGRB3, ALKBH8, ANKRD46, BACE1, ACBD3, HDAC2, DCLK1, FRA10AC1, ZNF248, OBI1, G3BP1, PDE4B, L3MBTL3, PAPPA, PPCS, DLG1, COG3, MGAT5, ZKSCAN1, HMGCR, EIF4A2, EIF4E, FBXW7, TUBGCP4, GVQW3, CIBAR1, DCAF1, PAK5, RPS6KA3, ADGRL2, GOLM1, CTTNBP2NL, FAM171B, EPHA3, TSPYL5, NCOR1, DNAJC10, RNF139, XRCC5, CPEB4, PHF6, WDR70, MAP2, ACTR6, NGDN, TMEM69, BICD1, TSGA10, WDR3, RICTOR, GMFB, HNRNPLL, CSTF2T, AGFG1, RIC3, NECTIN3, NETO2, KLHL28, IFRD1, AKTIP, PPP6R3, USP42, SHOC2, ZBTB18, BIRC6, USP32, VCPIP1, ZNF322, RNF170, FAM20B, RBL2, ZNF239, CCNC, USP24, RTF1, ZFYVE9, CAMSAP2, TTC21B, NFAT5, CLOCK, SMURF2, MOB4, GK, TRIM23, MYEF2, DIPK2A, CADPS2, ZNF793, CEP44, PRKAR1A, WAPL, TRMT5, LONRF1, DAAM1, PCMT1, SGCG, ZC3H6, AGO2, TNKS2, FARSB, LRRC8D, INTS2, KCNC3, POT1, KIAA0408, NAA35, ZNF473, TXNDC16, TXNDC15, CADM4, CNOT6L, SENP6, MSH2, KATNAL1, PRSS12, ZNF791, UNC5C, ZNF329, ATL1, OSBPL3, RBM26, LRRC8B, SC5D, KCNV1, CASK, DDX46, SEC24A, RAB18, SCAMP1, SETBP1, CNKSR2, KBTBD3, DNAJC28, HSPA4, CSNK1G3, SMC5, SEC23A, MAP3K2, REV3L, SKIC3, NDFIP1, FUNDC2, POM121, FBXL5, TSPAN2, FMNL2, TENM3, CUL5, FHOD3, UBE2W, TYW2, QPCTL, OSBPL1A, SH3GLB1, DPPA2, MSH3, ZNF507, XRCC4, NDEL1, ATAD1, G3BP2, TSTD2, RAPGEF5, CPD, SAV1, SHQ1, CCP110, LGALSL, SLC30A7, MCPH1, ATG5, NELL2, KIF20B, TAF1B, MTF2, USP47, RTN4, HCCS, EIF2S1, NUP155, PPP1CB, RABEP1, GNS, DOK6, MIA3, WDR19, SNX13, ERICH1, RABGAP1L, ELL2, TMF1, VMP1, EXTL2, ASPH, SLBP, TMEM14A, NEDD9, METTL14, THUMPD1, IBTK, MLLT3, PLXNA2, HSPH1, ZNF148, TENT4B, PHTF1, CDC40, DGKI, IVNS1ABP, RNMT, PAPOLG, KIF3A, RPAP2, GOPC, ZNF292, MOCS2, EPHA4, MOB1B, COG5, CACNA2D1, EMSY, PHF20, VPS41, SBDS, EIF2B3, RBM27, HIF1A, DCPH1, ELMOD2, LARP4, SLC41A2, SLC24A2, FUNDC1, SCN3A, FUBP1, PIK3R1, DYNC1I1, HMGCS1, RASGRP1, GRIA3, TAF9, STAG2, MMUT, AGPAT5, GRPEL2, NDFIP2, HPF1, PHF3, NDRG3, LMO4, LCA5, HECTD1, ZNF805, RBAK, TMEM33, ZNF566, SACS, DDX18, TMEM65, DLG3, OXR1, CUL3, NFYB, STAM, PPP1R21, MSH6, ZNF567, MTCL2, CPSF2, MED23, SGK3, SHPRH, CCDC82, GOLGB1, ZNF638, ZNF26, CNOT1, GOLM2, MX2, DEPTOR, LRP12, ZCCHC7, MAP3K7, KCNT2, LRRC40, PRPF3, ETAA1, PTDSS1, FOCAD, AMER1, ZBTB35, SSBP2, PICALM, CYB5R4, DDX21, CLVS1, NOL11, RBM41, CYRIA, INTS6, CCDC71L, SLC44A5, ATRNL1, ATG4C, AP1G1, TRIM37, GABRG2, ZNF286A, DOP1A, CSRNP3, VEZT, MBTPS2, CDH10, TNIK, SYNE1, GPR85, NARS1, KTN1, OXCT1, LMBR1, UBA6, ASCC3, CREB1, ARFGEF1, HYCC1, PLPPR5, NEO1, CDKL5, RNGTT, NIP7, CGGBP1, TUT7, CAND1, AQR, KCNK10, DHX36, LRFN2, NUDCD1, PLEKHA8, HDX, FKTN, ZNF677, RAB3D, FST, TMEM181, MAP2K4, TMEM59, SLC11A2, TEX10, OSBPL11, ZBTB14, TMEM132A, LEMD3, TFAM, RB1CC1, ZNF711, PTPRK, RIF1, LARP1B, DFFB, SLC38A9, SORT1, RANBP6, POLR3B, EXOC5, CHMP2B, TMTC3, MRE11, CNIH3, USP9X, FAM8A1, UHRF2, USP6NL, WBP4, CHORDC1, ZNF41, PIAS1, TTC5, PKP4, MMADHC, ZNF300, TRAPPC6B, NEMF, ZNF280B, EMC2, RGS4, LRCH1, SAXO6, SMC3, HS2ST1, RRP15, DHX15, PARN, ATF6, PAK3, MED7, NUP58, EXOC4, DDIAS, TCEA3, SYT6, SLC60A2, CLCN3, IL6ST, COG6, PPP3CA, SPG11, LRP1B, ZNF45, UPF2, NRBF2, ORC2, PDE9A, UBR1, DNAJC16, PTPN4, TOMM70, TAF1, LRRC4C, GCC2, LIMCH1, RGS17, NKRF, WDR48, DOP1B, ZDHHC17, MIER3, B3GALT2, SORBS2, PLAA, YWHAZ, NSD2, TRAM1L1, HTATSF1, FAM91A1, LDAH, TENM1, SMAD2, INHBA, TMEM68, ST6GAL2, TMEM35A, RNF168, DDX1, CDAN1, SOWAHB, FBXO11, NCOA1, ZNF624, ZEB2, CEPT1, EIF4G3, PTEN, SYT14, DMXL1, KIAA0825, DNAL1, NKAP, PPP1R14C, DNM1L, MTDH, DMXL2, GTF2H1, FRS2, GTF2B, GUCY1A2, USP33, RUNX1T1, ZFP82, CPE, PPIG, CACUL1, SMIM13, CCDC91, SENP1, VPS8, PTCD3, NOC3L, NCOA4, FIG4, TRUB1, TMEM74, STAM2, KAT6B, SLC38A1, BPNT1, JADE1, NBAS, SENP7, TMEM117, GABRB3, TSLIG3A, BMPR2, HSD17B12, ATR, VPS35, AFF2, IFT57, MTMR4, PTBP2, KATNBL1, TBC1D23, FHIP2A, SLC35F1, BCL2, MFAP1, YWHAB, AZI2, TOP2B, PIGB, ZNF569, DYRK1A, NRCAM, HOMER1, LMAN1, NBEA, TWF1, DNAJC13, CUL4B, EPHA7, TOP1, ZDBF2, ACVR1, DDX47, GOLGA4, ACVR1B, SRPK1, RAPH1, ADAM10, PIGA, PTGFRN, CCAR1, CALM1, TOGARAM1, RAB2B, EXOC1L, PRSS23, CDC7, ORMDL1, FAF1

Column: 42003_2026_10802_MOESM4_ESM.xlsx-ts_e37CPMZ_results-Unnamed_12
Genes (1392): EGFL7, FAM181B, NINJ1, MAML2, AHSP, TMEM47, PON3, NRARP, SAT1, TAGLN2, APLNR, CD48, PSMB9, CYBA, CRAT, DMRT3, WDR1, SLC66A2, C1QB, CCND1, DOCK6, BBS4, GRAMD2B, S100A6, CSRP1, CRISPLD1, MRGPRF, NDRG2, HRH1, CDKN2C, PDZD4, MYH11, JAG1, TJP2, RFTN2, FOXJ1, HPSE, PKP1, WNT7A, TLE5, MPZL2, GPCPD1, ARHGAP11A, TNFRSF1A, ILDR2, PRKG2, MED12L, CUEDC1, FGR, STK17A, SELENOP, ACTG1, AMPD3, EEF1AKMT4, CALD1, NDUFA10, ZBTB42, ASB1, ELMO1, SRPX, FCSK, ABHD5, C1QL2, SHCBP1, CDK2, LONRF3, NT5M, TGIF1, TFPT, TRERF1, GMPR, SLCO1C1, BMP7, CTSZ, SEPTIN9, TAF12, BCKDHA, RARRES1, MYO3B, COL3A1, EDN3, NHLH1, LFNG, PLAT, CRTAP, CEND1, LIMS2, SH3TC1, KCNH2, TTLL13, BTG2, UBE2D2, TRAPPC2L, ANGPTL2, DNAH8, GNG7, SLC38A3, COPE, GIMAP1, NRK, RIPK3, NFE2L2, MLF1, SEMA6A, NR2E1, PODXL, LEF1, ORAI1, FOXQ1, PKN3, SLC19A1, TYMS, TNIP2, MXRA8, CARD19, CFAP74, DOK2, P2RX4, DTNB, PAXX, MAML1, ENTREP2, SIRPA, MAN2B1, KLF15, TACC1, CXCL14, TAF10, FLI1, PAX6, EPHB4, ITGA11, MERTK, MYO15A, LRP4, FBXO24, XG, DHRS12, SP9, TMEM163, L3MBTL2, GDPD2, MYH9, EAF2, YIF1A, GMPR2, PLXND1, MSI2, ASAH1, SEPTIN10, BMP4, ADORA3, IL11RA, RHOA, GPAA1, LAMA4, BHLHE41, OLIG2, TOM1L1, PUSL1, MAMLD1, NAGK, KNTC1, EPHA2, GINM1, TIMP4, ALDH1A3, RCN1, TIMP1, ROPN1, HMGA1, NACC2, LAPTM4A, PDGFRL, ALAS1, PLCB3, KLHDC7A, ACOX1, SMARCD3, CCDC102A, PRDM5, ZC3H7B, SGO1, DGCR2, RAPGEFL1, KLF13, ATP5ME, CNP, CRYBG1, KHK, NKX2-2, OPTC, PDGFB, DACH1, TRPC6, ZNF704, PLPP3, HPD, SAMD11, CRAMP1, TIMP3, HBQ1, DLX2, ETS1, MMP14, HSD11B2, MBD3, PGLS, GJB1, CHD7, LAPTM5, FCGR3A, S100A11, ABHD17A, ELF4, PPP1CA, GFAP, AKT1, TCF25, ID4, ROBO4, PRRT2, ZNF474, WNT5A, ALOX5, WIPI1, CDK4, NUDT1, NANOS3, FGF1, AURKB, PDE8A, PLAAT3, SPOCK2, ISLR, ZWILCH, CLEC4E, HERC6, SLC2A8, PCLAF, JSRP1, TOMM40, ARNT2, HMOX1, LCP1, PDYN, ADGRG6, ERG, HGFAC, MCM3, DNTTIP1, ABCB8, FKBP10, RAB11FIP4, EFHD2, MAP6D1, SP100, RAD54L, GID8, EDF1, ZNF34, BABAM1, SPC24, SLC4A2, PLD1, EFHD1, MAF1, SRPX2, FAM89A, ITGB8, RTL8A, RGCC, BEND4, EIF4EBP1, RALY, CDA, SOX9, IFIH1, MELK, PLA1A, CYTL1, WWTR1, ABHD4, MUSK, LRIG1, GP9, PCDH12, TNFRSF1B, QRICH1, ATP5IF1, SLCO2B1, MGAT4B, DGLUCY, LAMB4, CD34, JCAD, SUSD1, GLI3, STAT6, PHYH, ATPAF2, SLC12A7, MGST3, BATF3, TP53I13, KCNAB2, STAB1, HES5, DKK2, PTCH1, DMRTA2, SYT17, CHMP1A, CYP1B1, OAS2, ACSL5, PKD2, IFI6, COL5A1, PLCD3, TOM1L2, CENPT, TMEM250, CLRN1, HAGH, UNC5B, COL1A2, TSPAN33, CYBB, TNFAIP8, FRMD8, ECHDC3, ACTA1, DLL4, PYCARD, HUNK, GNL1, NDUFB10, BCL6B, ZDHHC7, SLC7A5, RGS3, PIAS4, CCDC180, IL18, CALB2, PHGDH, ZNF710, PMPCA, SBK1, SLFN5, MSN, ICAM2, TIPE3, NQO1, MESP1, THAP4, NENF, SNX17, DZIP1, LINGO4, SCARB1, SLC39A1, E2F1, TTYH2, NECTIN2, ARSL, SMIM10L2A, NF2, RNH1, ST18, RAMP1, GUSB, SMOX, WDR62, FURIN, INSYN1, PRSS27, NGFR, LYN, ASPSCR1, FGB, CEP55, HOPX, RGS10, FDXR, USP13, UIMC1, DHRS3, UBE2I, DNLZ, CCN4, TGFA, ITGB5, RAB13, PLLP, PCTP, TK1, STC1, CDK16, NHLH2, CHRAC1, PARD3B, TBXAS1, PGAM5, SGTA, BSG, PXMP2, STX4, FGFBP3, POLD4, SHE, VEGFC, JUNB, ALDH7A1, COL4A2, TFAP2C, EGFR, SLC25A10, S100A4, ETFDH, OTUD5, GSX1, TWSG1, NT5E, IRF2, GNAT1, ESYT2, TPP1, UHRF1, ITPKA, WHR1, CTSC, SPTBN5, RASGRP3, EGFLAM, BCAM, ANP32B, TM4SF1, RRBP1, CDK9, PNP, GPRC5B, GSTP1, RPL35A, PMCH, TBC1D13, FGFR2, WWC3, TYROBP, CD151, IRX6, PLEKHM2, CDKL3, SLC8B1, CH25H, CASTOR1, RBM19, AP2M1, S1PR1, EVL, GBP5, RNASET2, CENPA, TROAP, ENPP1, ZIC4, TRIM56, LTBP3, CRB2, SLC3A2, SPSB2, SAMSN1, TFEB, PSPH, LIF, TFPI2, CCDC30, RSPO1, PMM2, PEX19, WDTC1, IBSP, ZDHHC1, KIF2C, GNA15, GEN1, TMEM98, TRABD, CABLES2, MAGEH1, RGS14, SQSTM1, COL5A3, SLC7A1, COL27A1, DRAM1, PINK1, PCDH15, ZBTB46, APCDD1, WDR24, NSMF, SNRNP25, HEPACAM, TCIM, CDK2AP2, ALDH1A2, S1PR3, LST1, FANCG, LCA5L, CDC14B, ANKRD9, ZEB1, ASS1, PPDPF, TIMM44, KCNE4, IFT27, ABTB2, TKTL1, IQGAP3, GPC1, SEPTIN14, SCPEP1, TSPAN15, CHCHD10, TIE1, CASC3, OPLAH, TXLNA, WDR54, APBB1IP, SNF8, PREX2, CX3CR1, PFN1, PEPD, CD44, FGFR3, CRB1, GLDN, ITGA5, IGF2BP1, TGM2, LEMD2, PKIG, CARD10, GRK4, RFX4, RXRG, SNX11, EPHX2, ENTPD3, UBTD1, PCBP3, SYK, PARVA, GSN, AIF1, PLP1, MAVS, NR4A1, ANXA2, IL17B, CDCA3, DNPH1, FOXN3, IFITM2, MORN3, RAB24, OSR1, ANXA11, GLDC, TNIP1, TGFB1I1, KATNAL2, ARHGEF40, CMTM5, ITIH2, HTRA3, TRMU, PLOD1, PRR5L, CA12, BPIFB4, NHERF1, OAF, CIAO1, UBAC1, COL8A1, PLSCR4, TAGLN, CTHRC1, HEY1, PABPC1, NDUFB7, TMEM88, FAM167A, MMP2, TLR4, IAH1, NIPAL3, EDNRB, CD14, EMX2, PRKD2, GIMAP7, CD53, KIF11, GYPC, NDUFS6, SEMA3G, CDCA7L, DMAC2, PEF1, RNPEP, AQP1, ADI1, COL5A2, SOX21, PRELID1, ARHGAP30, YAP1, ITGA6, PLEKHH3, KLF2, HMG20B, S100A2, KANK2, CSF1R, C1S, BGN, SLC25A29, SLC25A18, GPX3, IL1RAP, E2F2, FAM117A, FOXF2, SARDH, ITPA, ARHGAP10, DOHH, FOS, H2AX, HES1, TAL1, PRPSAP1, COLGALT2, PPFIBP2, INKA2, PLK1, CDKN3, DNAJC5, PCED1A, EFNA1, RPL10, MICB, TRIM47, CLPB, EXOSC9, GSTM1, RNASE4, CPT1A, TMEM243, TBXA2R, SDC2, TRIM5, PPP1R27, MCM5, ZNF76, TNFRSF14, HSPB1, HSPB8, BTBD2, INPP5D, ZNF771, RPL13, SLC2A1, PIK3R2, ZFAND3, IRAK1, DNPEP, CDH5, CHEK2, SEPTIN8, ENO3, ATG7, SIVA1, CAVIN1, TRPM2, BARD1, MEGF11, SFT2D1, PARVG, PLOD3, IZUMO4, COMMD4, PLEKHG3, MCF2L, SHARPIN, CDC25A, SOX17, MED28, LYL1, ATP1A2, COX7A1, IRF8, DDO, PPIC, CAPG, FLNA, NCKAP1L, GAMT, PC, PDGFD, NCAPD2, GATA2, PCK2, PPCDC, CARHSP1, AKT1S1, P4HA2, PTPN14, STAT5A, ADAMTS14, CD74, SAMD4A, TRIM62, DALRD3, SRXN1, CD82, CEP250, ADPRH, MFNG, LMCD1, KAT2B, BICD2, RGS12, POLR2E, OLFML3, ACOX2, LTBR, SDR39U1, QSOX1, PTPRC, ERAL1, MMAB, GPR137B, P2RY14, ADAMTS2, NFKBIB, TOP2A, MYLK, TPM2, TIPE1, BCAN, SLC15A2, ALDH4A1, SURF2, PALLD, COL4A6, DLX1, LAMTOR1, CENPE, PCNT, HIF3A, MEAK7, HTRA1, SASH3, GNA11, RHOG, DMRTA1, ALDH1L1, SP8, CHST3, STOX1, RAPGEF1, CALML4, TIMELESS, TRIP10, ANGPTL3, ZNF366, POLA1, IRX5, TSPO, AHSG, PABPC4, SERPINH1, KANK1, PEA15, MOB3B, ID3, LUC7L, UBE2S, SLC38A4, CBLN1, ERCC1, HES4, HSPA12B, NAALAD2, NPC2, NIT2, MARCHF2, FGFR1, MEGF10, TCF19, CYP27A1, SPARC, RPL28, OSMR, RFX5, TBX1, SALL1, MMRN2, GNAS, MYL1, CD248, MPC1, PTN, C1QL1, PLEKHJ1, PARL, AEBP1, HDC, SOX18, COL4A1, CASP9, CTSA, B4GALT7, CTNNA1, RPL26, ERMN, TMPRSS9, SAPCD2, PIEZO1, SP110, GTF2E2, SUCLG2, EGFL6, MNMIP1, YTHDF1, HIPK2, DAB2IP, TCFL5, GPR108, MS4A4A, TMEM176B, FMO1, SEMA5A, MINDY1, GDF5, KEAP1, PIMREG, RGS18, MZT2B, PCSK1N, POLE4, SLC25A1, VWA1, ZNF536, ABHD3, EML6, MYH14, EEF2, CILP, RHBDD2, ZCCHC17, PDK4, GPR37L1, NR2F6, ADAMTS12, TIMD4, SPAG17, NDOR1, ELAC2, NOSIP, GRIN2C, NXN, CD99, MYO10, DBNDD1, GXYLT1, NHERF2, SEMA3B, KIF20A, GLB1, TALDO1, ZBTB16, PLOD2, BUB1B, PIK3IP1, PFDN6, MORN4, SWSAP1, GLUD1, CEBPB, BRSK1, ZIC2, NES, PIK3CG, NID2, TMEM132C, AJUBA, CACNG4, IRF2BP2, HLA-DMB, FABP1, TGFBR2, NAB2, CYP2R1, CREB5, TF, MAP2K2, CLDN5, OTUD7B, EBF4, CCNF, ARHGAP27, LGALS9, SHISA6, RAD21, TCHH, PDGFRB, BEND7, GXYLT2, NPB, STMN3, COL11A1, TSEN54, SHPK, MICOS13, NAAA, PARVB, ALOX15, SOX1, EIF3L, ASCL1, UBE2V1, CTU2, ITGAL, CSNK1G2, ADGRL4, RPS3, TMEM176A, AP1AR, CDK1, PEMT, COL12A1, SOX10, STON2, EMP2, EGR1, PDLIM1, ARAP1, EME2, FAM187B, LRRK1, RASL11A, CAVIN3, RMI2, CCDC24, UBAC2, TNFRSF19, PROCR, PHF21B, SYT2, ZNF608, GPD1, CENPX, ITGAM, FOXD1, PXDN, TADA3, ARX, SOX6, LAPTM4B, CHPT1, NID1, LAMA1, ACSF2, AMOTL1, HCK, BTBD17, EYA2, MPST, GSTM3, STK24, VAMP5, METTL22, NCF4, CDC42EP1, MYT1, RAB34, ACSS1, GAS1, DISC1, CHAF1A, CCNA1, ARID5A, CLTB, HHEX, GBGT1, BIN2, CCDC12, COMMD9, DPF3, MDFIC, PHETA2, CCNB2, MOXD1, RASL12, ANKFN1, TRIM41, PGF, APOD, ADAMTS4, MED16, THBS1, GINS2, CREB3L2, ST3GAL6, RASSF3, DIPK1C, GRN, PNKD, MGARP, GLT1D1, NDST4, MIS18BP1, CLDN24, SMPD2, MIPOL1, FKBP11, TRMT112, TRMT2A, RHOQ, RASA3, MECOM, IL6R, EPAS1, ELOB, FIBP, TLE2, SOX7, MAP1LC3A, IQGAP2, CTC1, FBXL16, UPP1, NUDT16, TNFSF10, SKA1, PARP6, PMP22, SOX2, FIZ1, FYCO1, HJURP, SLC7A2, FSTL5, SDC4, GALNT15, PABIR2, CDIP1, SGSM2, CLPP, PPP1R36, TLCD1, CTU1, ITPRIPL2, NDUFV1, KIR2DL5A, COL18A1, ATF5, COL6A2, BARHL2, SLC25A21, WDFY4, GPX8, PTOV1, FCGRT, CMTM8, ELN, ARSB, MYO7A, PLCG2, GLI1, SOX8, HSD17B13, STAT5B, MDFI, TIGIT, MAL, LSM4, PAMR1, TMEM160, BLNK, MAP3K10, TRAF3IP2, RBMS1, PAIP2B, UGT8, ENG, ACO2, VSTM4, HDAC4, FAAP24, ESPL1, CIB2, ITPR3, AQP4, RPL34, KIAA0930, CIB1, ZIC5, GPANK1, SPI1, MKRN2, FOXH1, ATOH8, CHRDL1, DCBLD1, TBX18, CYGB, DSP, CHRNA6, NCAPG, CEP85, PRKCD, B2M, PRR11, EAF1, EMP3, OLIG1, KCNJ12, RIPOR3, PHACTR1, SMKR1, GPNMB, WIPF1, NDUFA11, BAP1, FBXW5, APBA3, CCND2, ZCCHC4, ATG9B, PLSCR1, TCF7, RECQL4, POLA2, EVC2, PCBD1, BRINP3, RASSF9, PRRX1, EDNRA, KPTN, EVI5L, GSTM2, ITPR2, DNAI2, KIF18B, ABTB3, VIM, ZFP36L2, BMF, SACK1F, IKBKE, CD93, DACT3, FUBP3, MMRN1, RARRES2, RAC2, CDC34, CYTH4, BUB1, RPL3L, MST1, ARAP3, SYTL4, PEAR1, NDUFA3, RAMP2, B4GALT1, CCHCR1, OGN, COL9A1, POGLUT3, CCDC69, COLGALT1, CKAP2L, COPZ2, NXPH4, ATP10B, MMP9, GTSE1, NFATC4, WDHD1, KCTD8, NCS1, FAM78A, DAP, TRIM66, CLYBL, COLEC12, GIPC3, AHNAK, KCNC2, TFDP2, C1QA, ZNF524, VASP, BCL2L13, AFAP1L2, ARHGEF15, MT3, MMD2, HIGD1B, CXXC5, KIF14, GADD45G, KIF1C, SIGIRR, LHX9, PPARA, KCNJ10, MARCHF8, GRIK4, PTPA, DOCK5, GPIHBP1, RHOJ, SLC6A12, MEX3D, NKD1, EXOSC7, ST6GALNAC6, PIF1, PET100, ATP13A1, AMIGO2, P2RX7, TMEM256, ISYNA1, ARHGAP42, RAB7B, CYYR1, STK3, MRPS7, ACTN1, PRR12, PDGFRA, FBXO2, RPS21, HEY2, TACC3, MCAM, TMT1A, SDHAF1, ADAMTS6, GPC3, TMBIM1, PRDX2, TNC, ZCCHC24, TOMM34, GJA1, HOGA1, STRN4, CITED4, F3, ISCU, ZBTB20, MLF2, USHBP1, CLN6, AFG2A, SETD9, TRMT1, USP22, JPT1, ADRM1, GJA4, NOTCH3, IGFBP4, S100A13, WTIP, SLC25A39, LRRC4B, BACC1, MCC, FN1, IDH3G, COL6A1, GTPBP6, PPP1R12C, LAMC1, CTNNAL1, FIS1, NPTX2, CCDC92, FLNC, LSP1, TGFBI, RBPMS, COL1A1, SPATA6, FNDC10, SFRP2, MRC2, AASS, RASSF8, CD9, FOXC1, PNOC, PRDM11, DNAH2, KCNJ16, CLDN11, BEST1, SEPTIN2, PHB2, PLEKHG1, GGTA1, ZFP36L1, TFAP2A, PI16, ZNF467, FLT4, TOR3A, USP18, NOTCH2, CDC45, KXD1, VCAM1, PPP1R14B, HSPB6, MYBL2, VAX1, EEPD1, IRF1, OCEL1, EIF3F, NKX3-1, NFATC2, DES, CEBPD, IL4R, BAG3, ZNF792, HEYL, SNURF, TMEM204, MSX2, PDLIM5, TRIM16, SEMA5B, DELE1, NEK7, MBOAT1, RRAS, KIF15, TEX22, PTPN13, XKR5, TTYH1, RELN, SLIT2, SNX8, LSM1, ID1, SELENOM, LCAT, CTBP1, PRIMA1, ADCY4, FAM43A, FZD2, NOTCH4, APOH, DCAKD, CCNE1, HDGFL2, ANXA5, CDC14A, SKAP2, REX1BD

Column: 42003_2026_10802_MOESM4_ESM.xlsx-ts_e37CPOSVZ_results-Unnamed_1
Genes (917): GRM3, PLCXD2, SMARCA1, DOP1B, CNTN3, ARRDC1, PPP1R21, GRB2, ADAM23, ARF5, TMEM9B, EML1, TTC23L, SYNC, NPAS2, OSGIN2, MSRA, ITPR1, QPCTL, ATAD1, IFT57, FAM124A, ATP6AP2, FKBP1B, TRPC4, HECW1, SLC6A6, FGF12, PHLPP2, IFT52, TDRD3, AKAP7, TRPM3, CAB39, RGL1, AVPR1A, SOX5, CDKAL1, STX7, SCAMP1, NDUFAF4, SEPTIN6, AFTPH, ARL6IP5, ACSL4, ITGB1BP1, CCNC, NAV3, FAM78B, CCDC32, CIPC, SCN3B, ANO4, TAB3, TP53I11, ARMCX1, MRPL45, DZANK1, PPM1E, SLC35F2, MRPL18, STUM, SLITRK1, SELENOS, GRIN2B, BTBD10, GPR150, DUSP7, STMN2, CALM1, IMPDH1, KCNIP2, BEND6, TRIM36, GRIP2, DPP4, BRMS1L, HSPH1, IPMK, ZMYND11, SCUBE1, RAB23, ABLIM1, MPPED1, RNF125, RABGEF1, EHBP1, BMAL1, TMEM17, ATF7IP2, ZNF235, ITFG1, DAAM1, MFSD6, RAB15, GATA4, ARAP2, VPS8, SUCLA2, SGCG, GCA, TBC1D30, EBNA1BP2, RORB, TMEM63B, UAP1, THNSL1, MYO5A, ADGRL2, SBDS, MSTN, GOLM2, CLIP4, CAMSAP2, MEF2A, RASSF2, ACTN2, PLPPR5, RCBTB2, STOM, SOWAHB, TENT4B, DLG2, RAPGEF5, PRKCZ, CCDC80, LUM, LSM11, CPVL, UPRT, CXXC4, LGALSL, DCUN1D1, ANKIB1, FBXO45, GNAZ, SMIM13, RGS7, CAMK1, ADAMTS3, PICALM, DIP2C, GPATCH2, ARPC2, SNX16, LRRFIP2, USP33, NBEA, ADPGK, DPP10, DOCK9, PRKCE, PTPRD, JAZF1, HSD17B12, ACVR1, UST, SEC11C, NECAB1, NEXMIF, CDH10, SPON2, SCN2A, JPH3, MRPL39, OLA1, NIPA1, CNRIP1, SERINC2, CCDC71L, ZFP30, EMC2, PCSK2, NIF3L1, FGF18, GNAO1, CAMK2B, EIF5A2, ADAM19, VMO1, DNM1L, CCDC82, MAPK9, SYNE1, BPNT1, CAPNS1, MINDY3, JAKMIP1, ATIC, SH3GLB1, KCNJ2, DNAJA2, OBI1, PAK6, CYP51A1, GDPD5, ARF3, NREP, DLG3, CYTIP, EIF4E3, RASL11B, CHMP2B, WDR12, AP2B1, NECTIN3, LCLAT1, GTF2B, EPCAM, VPS41, GRIA3, RABEP1, UFM1, CHSY3, RAB11A, PRRT1, STXBP3, ACSL3, PRRG3, OSBPL3, TRIM37, SLC45A3, ST6GAL2, RFESD, PLPPR1, KLHL23, RAP1A, ZFYVE9, SRGAP2, PRKCA, SERP2, SLC7A4, C2CD2L, KLF9, FAXC, KLHL18, THAP5, NRCAM, SRPK2, KIAA0825, LPAR6, GREM1, LDAH, CORO7, DYNC1I1, RDH12, SECISBP2L, ANKRD13C, MDGA2, TRUB1, GTF2H1, FASTKD1, PRSS12, XKR7, SLC61A1, EIF4A2, AHR, CISD1, RGS4, UTRN, KCNK9, WDR5B, LMO7, LRRN3, LIN7A, PRKAR1A, SNAP25, EDEM3, KLHL2, DCLK1, TMEM68, GPR22, EXOC5, ACTR2, GUCY1B1, CYRIA, PTK2B, LRRC8B, ATCAY, TMEM181, VLDLR, GLIS3, ZYG11B, PRELID3A, NMNAT2, IQSEC2, RBM24, KCTD3, GAS7, PLCB1, MARCHF4, SPATA7, AKAP12, ADCK1, CSMD3, YWHAG, NAGPA, ATG5, PSD2, BMPR1B, FIG4, KCNC3, ENOX1, PKP4, KLHL32, ELOVL4, METTL2B, NTM, DNAJC24, SLC35F1, ARFGAP3, KTN1, IFT25, PPP1R14C, ZNF385B, RAB18, ZNF782, NUDT4, FLRT2, FAM169A, TSPAN13, ZNF566, MAN1A2, AGPAT3, CHRM1, DLD, RERG, RGS9BP, MCU, TDRD12, DCAF6, RTN3, RIBC1, TRAPPC6B, SACS, METTL21A, JPH1, PCDH9, BTAF1, MMUT, CAMK2G, TBC1D23, RIMS2, TMEM178B, KIT, PRICKLE2, FAM135A, STPG4, RUNDC3B, CLIP1, ZDHHC17, NLGN1, ABHD17B, OPCML, MYCN, ZDHHC24, PROKR2, LRP1B, B4GALT6, RAP1GDS1, RAC1, TTLL7, REPS2, PCDH11X, RAB31, DPYSL2, MRPS30, CLASP2, ERC2, SH3GL2, SLC25A12, ZNF148, ZNF420, GPR85, PPP3CA, ADSS2, DGAT2, PJA2, FBXL2, PCDHA1, VPS13C, CPNE8, DR1, LRIF1, BLVRA, TPBG, SLC1A1, DCUN1D4, GNPTAB, ELOC, PSMD10, KCNH3, ZFPM2, PCLO, CLCN2, CCDC112, GAREM1, TERF2IP, GPR155, PDE4B, FRMPD4, GPR19, PREP, PRKAG2, TBC1D8, EIF4G3, ZDHHC9, BTBD8, MTRES1, ARHGAP18, CNTN4, TMEM50B, SCOC, WWP1, UBE2J1, LRRTM4, PIP4P1, ACOT7, PSMD1, NPEPPS, NAMPT, KCTD13, SPTBN2, DTX4, ACACA, RPRM, TRIM23, NDEL1, F8, LRRC8C, TADA2A, SYNGAP1, NETO2, PPP2CA, KATNAL1, ZC2HC1B, ATP2B1, LRFN2, WIPF3, RAB11FIP2, MEF2C, MTURN, MRPL19, PANX1, ZC3H12B, PRMT8, BRINP1, MCTP1, MAPRE2, DYRK2, RPAP2, SCG5, SHANK3, VMA21, TMEM168, NOCT, STXBP5L, STXBP6, RTN1, EML4, CADM3, WDR47, HOMER2, NDRG3, TTC9, PRKAA2, AGGF1, OMA1, SHTN1, NDFIP1, HS3ST4, CACNA1D, GUCY1A2, NCKAP1, LIMCH1, NTRK2, USP31, INKA1, ETV1, COQ10A, TDRKH, AGTPBP1, SLC24A2, AGPAT5, TRAPPC3, B3GALT2, FNDC4, TSHZ3, ANKRD46, CNTN6, IL6ST, DAB1, ATP6V1C1, PTDSS1, UGP2, PDE1A, RALYL, RUNX1T1, SEPTIN11, MAPKAPK5, PTGR1, CACNB4, KLHL14, GARS1, JAKMIP3, ATG3, TRMT5, AIG1, GABRB2, HECTD2, FASTKD2, ADAMTSL3, SATB1, LRRTM3, FABP3, PDZD4, ASB8, PRKACB, ZNF705B, NEO1, ZDHHC13, WDR55, RAB2A, FKBP1A, PLCL1, LINGO2, INA, LCMT1, CDH20, SLC38A9, CYTH3, KIF3B, KIAA0408, ARPC5, PPP3R1, ZNF329, DPPA2, RIC3, LRCH1, NIN, KLC1, MOB4, CDIPT, TAF9, GRAMD1B, NDFIP2, SLC8A1, UBE2W, ACBD3, NQO2, ME1, ZNF713, DCUN1D5, PTPRK, LHFPL5, MAPT, FAM131B, SYT1, L3MBTL3, TRMT9B, TBCB, SFXN3, CYP27C1, MICAL2, OXCT1, AASDHPPT, OSBPL1A, TRIM46, CACNA1C, INTS12, DLG1, CADPS, PHF24, GABRA1, RASL10A, IFRD1, JAKMIP2, TRIM2, HIKESHI, PTCD2, ATP1A1, UNC5C, TMEM150C, CEP19, KBTBD3, MDM2, KDM4C, PTEN, CNIH3, NTF3, ARHGDIB, RRP15, SGK3, CDC123, PIP4P2, ANKRD34A, KCNMA1, WBP4, HARS1, SPRN, ATRNL1, PRSS23, SNX7, NPHP3, STRADB, AMN1, FAM20C, DESI1, RASGRP1, DNAJB11, PPFIA2, SHISAL1, ZDHHC2, FAM81A, GPATCH11, SOBP, INHBA, OCIAD1, CADM2, FSD1L, RRAGD, SLC30A9, MX2, MRPS27, GABRB3, CDH6, CRMP1, PRICKLE1, CSMD1, XKR4, BDNF, SAMD8, CDV3, ZBTB18, DRD1, ETF1, SRPK1, DPF1, ZNF248, EPHA7, ANK2, FRZB, CDC37L1, TMEM200A, ELP2, TRIM67, RUVBL1, SNRNP48, SYBU, CSRNP3, PPP1CB, MAX, ARL6, MCPH1, PPP1R1A, RUFY3, BEAN1, FARSB, SLC41A2, DTD1, STARD4, SLC29A2, PRSS35, SSX2IP, PPP2R2D, C1QL3, VMP1, MAP1B, NRIP1, CHORDC1, LIN7C, CPLX1, TMCC2, ZNF624, SLC26A4, HS3ST5, VPS50, STXBP5, KCNH7, GPR37, VPS26C, AAGAB, TOMM70, RAB3D, RAB3IP, CDKL5, SHOC2, TTC3, ATG4A, KCNJ4, RASGRF2, DLGAP4, SEMA7A, PCMT1, AKR1E2, TUSC3, SYT16, EXOC2, RHOU, NEDD9, MLIP, PTH1R, CXADR, PDIA2, SAMTOR, BDH1, ABCA5, LRRC4C, CDC42EP2, TCEAL1, GCLC, DOK4, CUL2, CAP2, HOMER1, MIOS, ZNF641, VEZT, MED13L, IDH1, CFAP97, KERA, SC5D, KIF3A, GRM7, KCNV1, NRBF2, AGFG1, GLRX, OCIAD2, RTN4, SDHAF2, TMEM65, JKAMP, TMEM117, GPR12, FRMD6, GLT1D1, ANKS1B, DENND10, PLCD3, CSGALNACT1, ADGRB3, CUL1, MITD1, MFAP3L, CCDC91, NRG3, DAB2, GOLT1B, SERINC1, RYR2, LRRC20, MAP3K5, CYRIB, CNKSR2, ANKMY2, RAB2B, TENM2, SLCO3A1, CAMKV, ACAT2, ORMDL1, PPP1R9A, HMGCR, NELL2, SPHKAP, ADCY1, ASCC3, RIT2, RPP30, KCNT2, EIF4E, SSR3, C1QBP, AMZ2, NAE1, BACH2, RAB12, ABI3BP, ELFN2, KIF3C, MYLIP, SGMS1, PRKAR1B, DMTF1, KHDRBS3, MMP24, AP4S1, SLC23A2, CAMK4, APPL1, ZEB2, MTX2, WDPCP, CAMK2N1, GABRG2, FST, FAM3C, RIMS4, KCNQ4, ARHGAP20, CLMP, PLPPR4, MAP2K6, KCNA6, RALGAPA1, ELAPOR2, KIF9, ANKRD44, GRM5, XBP1, SKIL, RNF2, UBE2K, B3GALT1, SPX, TIGAR, SPTBN1, PITPNC1, SCN3A, KLHDC1, DYNC1LI1, NWD2, IL1RAP, KAZN, PRDM8, KCNH5, TMEM132A, FAF1, VPS45, YWHAZ, RTN2, KCNK12, KPNA3, KLF7, TSC22D1, NEB, VPS13A, OSBPL6, DGKI, NCOA1, MAP2K4, OIP5, OSBPL5, WDR41, MGAT2, PPP2R5B, CALN1, PRR16, LRRC69, MAN2A1, CFAP36, NTN4, FER, FAR1, ARHGEF9, CCSAP, REV1, ABHD6, ATXN1, BMERB1, SMYD3, ATL1, DRP2, TNNT1, FBLIM1, METTL24, TWF1, CPD, ARPP21, BCL2, STAU2, TSC22D3, EIF5B, VAPA, SSBP2, TCEA3, PIP4K2B, R3HDM1, CCT2, BRCC3, CALB1, ARHGAP23, YEATS4, SLC30A4, MTPN, SCAPER, ZDHHC6, RAP1GAP2, TMOD3, KLF6, PTPRO, YWHAB, AZIN1, LMO4, DOK5, MTUS2, HMGCS1, UBE2QL1, GPR63, BHLHE40, SERPINB1, MPV17L, PFKFB2, TIPRL, WASF1, CRIP2, MPP1, NCALD, LARP1B, STMN4, FAM135B, RAB33B, GCAT, SPATS2, PKIA
